Paper: PMC6162282 (part 2 of 4)
Gene lists read by software from the paper's tables and supplementary files (Rummagene). Names were converted to human gene symbols, whatever the organism studied; row order is not kept.

Column: 41467_2018_5639_MOESM7_ESM.xlsx-molecules-Unnamed_83
Caption: were the top three candidates (Fig. 1d, Supplementary Fig. 1b–d, and Supplementary Data 4, **5**)  Supplementary Data 4
Genes (11): BCL2L11, CCND1, CTNNB1, BID, PIK3CA, CAV1, AR, MAPK1, EGFR, CCNB1, FOXM1

Column: 41467_2018_5639_MOESM7_ESM.xlsx-molecules-Unnamed_84
Caption: were the top three candidates (Fig. 1d, Supplementary Fig. 1b–d, and Supplementary Data 4, **5**)  Supplementary Data 4
Genes (9): FOXO3, PCNA, CASP7, MSH6, FOXM1, CTNNB1, CCND1, ERBB2, RB1

Column: 41467_2018_5639_MOESM7_ESM.xlsx-molecules-Unnamed_85
Caption: were the top three candidates (Fig. 1d, Supplementary Fig. 1b–d, and Supplementary Data 4, **5**)  Supplementary Data 4
Genes (11): EGFR, CCND1, MAPK1, MSH6, CAV1, PIK3CA, FOXO3, AKT1, CDKN1B, FASN, RB1

Column: 41467_2018_5639_MOESM7_ESM.xlsx-molecules-Unnamed_86
Caption: were the top three candidates (Fig. 1d, Supplementary Fig. 1b–d, and Supplementary Data 4, **5**)  Supplementary Data 4
Genes (15): YWHAZ, CDKN1A, MAP2K1, RB1, GAPDH, MSH6, CTNNB1, BCL2L11, PARP1, AR, CHEK1, MET, BCL2L1, PCNA, CCND1

Column: 41467_2018_5639_MOESM7_ESM.xlsx-molecules-Unnamed_87
Caption: were the top three candidates (Fig. 1d, Supplementary Fig. 1b–d, and Supplementary Data 4, **5**)  Supplementary Data 4
Genes (13): MTOR, PARP1, RAF1, FOXO3, CDKN1B, ERBB2, PIK3CA, YWHAZ, CASP7, AKT1, BCL2L1, BID, YBX1

Column: 41467_2018_5639_MOESM7_ESM.xlsx-molecules-Unnamed_88
Caption: were the top three candidates (Fig. 1d, Supplementary Fig. 1b–d, and Supplementary Data 4, **5**)  Supplementary Data 4
Genes (16): RAF1, CCND1, AR, PIK3R1, BCL2L11, YWHAZ, CDKN1A, BECN1, CAV1, PIK3CA, MSH6, EGFR, CHEK1, CCNB1, CTNNB1, MET

Column: 41467_2018_5639_MOESM7_ESM.xlsx-molecules-Unnamed_89
Caption: were the top three candidates (Fig. 1d, Supplementary Fig. 1b–d, and Supplementary Data 4, **5**)  Supplementary Data 4
Genes (12): MAPK8, CDKN1A, BCL2L1, CDKN1B, PIK3CA, CAV1, YAP1, GAPDH, RAF1, ERBB2, PIK3R1, YWHAZ

Column: 41467_2018_5639_MOESM7_ESM.xlsx-molecules-Unnamed_90
Caption: were the top three candidates (Fig. 1d, Supplementary Fig. 1b–d, and Supplementary Data 4, **5**)  Supplementary Data 4
Genes (15): ERBB2, AR, FOXM1, CAV1, MAPK8, EIF4EBP1, MAPK1, CCNB1, MSH6, BCL2L1, MTOR, PARP1, CCND1, PIK3CA, CDH1

Column: 41467_2018_5639_MOESM7_ESM.xlsx-molecules-Unnamed_91
Caption: were the top three candidates (Fig. 1d, Supplementary Fig. 1b–d, and Supplementary Data 4, **5**)  Supplementary Data 4
Genes (11): MAPK1, BCL2L11, BID, RB1, CTNNB1, CCND1, CCNB1, EGFR, FOXO3, CDKN1A, FOXM1

Column: 41467_2018_5639_MOESM7_ESM.xlsx-molecules-Unnamed_92
Caption: were the top three candidates (Fig. 1d, Supplementary Fig. 1b–d, and Supplementary Data 4, **5**)  Supplementary Data 4
Genes (11): EGFR, MAPK1, CTNNB1, ERBB3, BCL2L11, PCNA, CDKN1A, FOXO3, CCNB1, ERBB2, AKT1

Column: 41467_2018_5639_MOESM7_ESM.xlsx-molecules-Unnamed_93
Caption: were the top three candidates (Fig. 1d, Supplementary Fig. 1b–d, and Supplementary Data 4, **5**)  Supplementary Data 4
Genes (11): RB1, MET, FASN, MAPK1, FOXM1, MSH6, CDKN1A, ERBB2, AKT1, CHEK1, AR

Column: 41467_2018_5639_MOESM7_ESM.xlsx-molecules-Unnamed_94
Caption: were the top three candidates (Fig. 1d, Supplementary Fig. 1b–d, and Supplementary Data 4, **5**)  Supplementary Data 4
Genes (9): FOXO3, AR, PIK3CA, RB1, MAPK1, YBX1, CAV1, AKT1, GAPDH

Column: 41467_2018_5639_MOESM7_ESM.xlsx-molecules-Unnamed_95
Caption: were the top three candidates (Fig. 1d, Supplementary Fig. 1b–d, and Supplementary Data 4, **5**)  Supplementary Data 4
Genes (13): CTNNB1, CCND1, YWHAZ, RPS6KA1, RPTOR, BCL2L11, PCNA, AKT1, AR, FOXO3, RB1, FOXM1, CCNB1

Column: 41467_2018_5639_MOESM7_ESM.xlsx-molecules-Unnamed_96
Caption: were the top three candidates (Fig. 1d, Supplementary Fig. 1b–d, and Supplementary Data 4, **5**)  Supplementary Data 4
Genes (15): BCL2L11, BCL2L1, CHEK1, AR, ERBB2, CDKN1A, PIK3CA, CAV1, FOXO3, SRC, PCNA, CTNNB1, AKT1, MET, MAPK8

Column: 41467_2018_5639_MOESM7_ESM.xlsx-molecules-Unnamed_97
Caption: were the top three candidates (Fig. 1d, Supplementary Fig. 1b–d, and Supplementary Data 4, **5**)  Supplementary Data 4
Genes (13): MET, AR, BCL2L1, PIK3R1, BID, CDKN1A, CHEK1, CCNB1, FASN, CCND1, MSH6, FOXM1, MAPK1

Column: 41467_2018_5639_MOESM7_ESM.xlsx-molecules-Unnamed_98
Caption: were the top three candidates (Fig. 1d, Supplementary Fig. 1b–d, and Supplementary Data 4, **5**)  Supplementary Data 4
Genes (10): PRKCD, PIK3CA, BCL2L1, CHEK1, FOXO3, FOXM1, GAPDH, YWHAZ, CCND1, CAV1

Column: 41467_2018_5639_MOESM7_ESM.xlsx-molecules-Unnamed_99
Caption: were the top three candidates (Fig. 1d, Supplementary Fig. 1b–d, and Supplementary Data 4, **5**)  Supplementary Data 4
Genes (11): CCND1, CTNNB1, CHEK1, PIK3CA, BECN1, PCNA, CCNB1, MET, ERBB2, FOXM1, CAV1

Column: 41467_2018_5639_MOESM7_ESM.xlsx-molecules-Unnamed_100
Caption: were the top three candidates (Fig. 1d, Supplementary Fig. 1b–d, and Supplementary Data 4, **5**)  Supplementary Data 4
Genes (12): CCNB1, CCND1, PCNA, MSH6, FASN, PIK3CA, CAV1, CDKN1A, ERBB2, NFKB1, AKT1, CTNNB1

Column: 41467_2018_5639_MOESM7_ESM.xlsx-molecules-Unnamed_101
Caption: were the top three candidates (Fig. 1d, Supplementary Fig. 1b–d, and Supplementary Data 4, **5**)  Supplementary Data 4
Genes (12): MSH6, CDKN1B, FOXM1, CDKN1A, RB1, AR, GAPDH, YWHAZ, FASN, RAF1, MAPK1, CCND1

Column: 41467_2018_5639_MOESM7_ESM.xlsx-molecules-Unnamed_102
Caption: were the top three candidates (Fig. 1d, Supplementary Fig. 1b–d, and Supplementary Data 4, **5**)  Supplementary Data 4
Genes (9): GAPDH, CHEK1, RB1, YWHAZ, BCL2L11, CTNNB1, MET, BCL2L1, MAPK1

Column: 41467_2018_5639_MOESM7_ESM.xlsx-molecules-Unnamed_103
Caption: were the top three candidates (Fig. 1d, Supplementary Fig. 1b–d, and Supplementary Data 4, **5**)  Supplementary Data 4
Genes (13): MET, MAPK8, AKT1, CAV1, PCNA, CHEK1, FOXO3, RB1, BCL2L1, MAPK1, PIK3CA, RAF1, YWHAZ

Column: 41467_2018_5639_MOESM7_ESM.xlsx-molecules-Unnamed_104
Caption: were the top three candidates (Fig. 1d, Supplementary Fig. 1b–d, and Supplementary Data 4, **5**)  Supplementary Data 4
Genes (10): AR, SMAD4, FASN, CCND1, ERBB2, CDKN1B, FOXO3, MSH6, CASP7, AKT1

Column: 41467_2018_5639_MOESM7_ESM.xlsx-molecules-Unnamed_105
Caption: were the top three candidates (Fig. 1d, Supplementary Fig. 1b–d, and Supplementary Data 4, **5**)  Supplementary Data 4
Genes (12): YBX1, EGFR, BCL2L11, BCL2L1, PCNA, GAPDH, ERBB2, AR, CCNB1, CCND1, MSH6, ERBB3

Column: 41467_2018_5639_MOESM7_ESM.xlsx-molecules-Unnamed_106
Caption: were the top three candidates (Fig. 1d, Supplementary Fig. 1b–d, and Supplementary Data 4, **5**)  Supplementary Data 4
Genes (12): MAPK1, BCL2L1, ERBB2, CDKN1A, CHEK1, EGFR, GAPDH, CCNB1, BCL2L11, MET, YWHAZ, BID

Column: 41467_2018_5639_MOESM7_ESM.xlsx-molecules-Unnamed_107
Caption: were the top three candidates (Fig. 1d, Supplementary Fig. 1b–d, and Supplementary Data 4, **5**)  Supplementary Data 4
Genes (9): MAPK1, BID, CCND1, ERBB2, CDKN1A, NFKB1, FOXM1, MAPK8, CHEK1

Column: 41467_2018_5639_MOESM7_ESM.xlsx-molecules-Unnamed_108
Caption: were the top three candidates (Fig. 1d, Supplementary Fig. 1b–d, and Supplementary Data 4, **5**)  Supplementary Data 4
Genes (12): RB1, FOXM1, RAF1, YWHAZ, BID, MAPK1, CDKN1B, CHEK1, FOXO3, CTNNB1, MET, CCND1

Column: 41467_2018_5639_MOESM7_ESM.xlsx-molecules-Unnamed_109
Caption: were the top three candidates (Fig. 1d, Supplementary Fig. 1b–d, and Supplementary Data 4, **5**)  Supplementary Data 4
Genes (11): BCL2L1, MSH6, CTNNB1, FASN, FOXO3, MAPK8, AKT1, BCL2L11, EGFR, AR, RB1

Column: 41467_2018_5639_MOESM7_ESM.xlsx-molecules-Unnamed_110
Caption: were the top three candidates (Fig. 1d, Supplementary Fig. 1b–d, and Supplementary Data 4, **5**)  Supplementary Data 4
Genes (16): CDKN1B, AR, GAPDH, EGFR, FASN, PIK3R1, YWHAZ, FOXO3, PIK3CA, BCL2L11, PCNA, AKT1, MAP2K1, CDKN1A, MSH6, CCNB1

Column: 41467_2018_5639_MOESM7_ESM.xlsx-molecules-Unnamed_111
Caption: were the top three candidates (Fig. 1d, Supplementary Fig. 1b–d, and Supplementary Data 4, **5**)  Supplementary Data 4
Genes (13): MAPK8, ERBB2, YWHAZ, CHEK1, PIK3CA, CDKN1A, AR, YBX1, GAPDH, BCL2L11, MET, ERBB3, BCL2L1

Column: 41467_2018_5639_MOESM7_ESM.xlsx-molecules-Unnamed_112
Caption: were the top three candidates (Fig. 1d, Supplementary Fig. 1b–d, and Supplementary Data 4, **5**)  Supplementary Data 4
Genes (12): CCNB1, CHEK1, ERBB2, MAPK1, BCL2L11, MET, CAV1, BID, BCL2L1, ERBB3, CTNNB1, PIK3CA

Column: 41467_2018_5639_MOESM7_ESM.xlsx-molecules-Unnamed_113
Caption: were the top three candidates (Fig. 1d, Supplementary Fig. 1b–d, and Supplementary Data 4, **5**)  Supplementary Data 4
Genes (10): MAPK1, YWHAZ, CDKN1A, PIK3CA, CAV1, CDKN1B, CCND1, RB1, MTOR, FOXM1

Column: 41467_2018_5639_MOESM7_ESM.xlsx-molecules-Unnamed_114
Caption: were the top three candidates (Fig. 1d, Supplementary Fig. 1b–d, and Supplementary Data 4, **5**)  Supplementary Data 4
Genes (10): AKT1, FOXM1, CTNNB1, PIK3R1, YBX1, MAPK1, PCNA, CCND1, CDKN1A, FOXO3

Column: 41467_2018_5639_MOESM7_ESM.xlsx-molecules-Unnamed_115
Caption: were the top three candidates (Fig. 1d, Supplementary Fig. 1b–d, and Supplementary Data 4, **5**)  Supplementary Data 4
Genes (14): CDKN1A, RB1, PCNA, CDH1, AR, CTNNB1, ERBB3, EGFR, ERBB2, FOXO3, CDKN1B, CCNB1, MSH6, FASN

Column: 41467_2018_5639_MOESM7_ESM.xlsx-molecules-Unnamed_116
Caption: were the top three candidates (Fig. 1d, Supplementary Fig. 1b–d, and Supplementary Data 4, **5**)  Supplementary Data 4
Genes (15): CCNB1, BCL2L11, FASN, CAV1, MAPK1, AKT1, EGFR, MSH6, PIK3R1, PCNA, PIK3CA, FOXM1, YWHAZ, FOXO3, GAPDH

Column: 41467_2018_5639_MOESM7_ESM.xlsx-molecules-Unnamed_117
Caption: were the top three candidates (Fig. 1d, Supplementary Fig. 1b–d, and Supplementary Data 4, **5**)  Supplementary Data 4
Genes (13): PCNA, PIK3CA, MAPK8, ERBB2, AKT1, FOXM1, MET, CDKN1A, MAP2K1, FOXO3, YWHAZ, CCND1, AR

Column: 41467_2018_5639_MOESM7_ESM.xlsx-molecules-Unnamed_118
Caption: were the top three candidates (Fig. 1d, Supplementary Fig. 1b–d, and Supplementary Data 4, **5**)  Supplementary Data 4
Genes (13): MET, FOXM1, FOXO3, BCL2L11, CHEK1, RAF1, CDKN1B, BCL2L1, PCNA, AR, MSH6, CTNNB1, MAPK1

Column: 41467_2018_5639_MOESM7_ESM.xlsx-molecules-Unnamed_119
Caption: were the top three candidates (Fig. 1d, Supplementary Fig. 1b–d, and Supplementary Data 4, **5**)  Supplementary Data 4
Genes (14): BID, PIK3R1, MTOR, YWHAZ, CCNB1, CHEK1, PIK3CA, CAV1, CDKN1B, FASN, RICTOR, MSH6, RB1, FOXM1

Column: 41467_2018_5639_MOESM7_ESM.xlsx-molecules-Unnamed_120
Caption: were the top three candidates (Fig. 1d, Supplementary Fig. 1b–d, and Supplementary Data 4, **5**)  Supplementary Data 4
Genes (16): PIK3CA, YWHAZ, CAV1, MSH6, CCNB1, ERBB2, PIK3R1, BCL2L11, FOXO3, EGFR, CDKN1A, CCND1, PRKCD, MAPK1, GAPDH, FOXM1

Column: 41467_2018_5639_MOESM7_ESM.xlsx-molecules-Unnamed_121
Caption: were the top three candidates (Fig. 1d, Supplementary Fig. 1b–d, and Supplementary Data 4, **5**)  Supplementary Data 4
Genes (13): MAPK8, CDH1, RB1, PCNA, CDKN1A, ERBB2, MAP2K1, FOXO3, CCNB1, BCL2L11, PIK3CA, FOXM1, CTNNB1

Column: 41467_2018_5639_MOESM7_ESM.xlsx-molecules-Unnamed_122
Caption: were the top three candidates (Fig. 1d, Supplementary Fig. 1b–d, and Supplementary Data 4, **5**)  Supplementary Data 4
Genes (12): FOXO3, MAPK1, CCND1, EGFR, MET, RB1, AKT1, ERBB2, CDKN1A, CHEK1, CDKN1B, RAF1

Column: 41467_2018_5639_MOESM7_ESM.xlsx-molecules-Unnamed_123
Caption: were the top three candidates (Fig. 1d, Supplementary Fig. 1b–d, and Supplementary Data 4, **5**)  Supplementary Data 4
Genes (15): CTNNB1, MSH6, FOXM1, CHEK1, CCNB1, ERBB2, MTOR, RB1, BCL2L11, RICTOR, MAPK1, YWHAZ, CAV1, FASN, MET

Column: 41467_2018_5639_MOESM7_ESM.xlsx-molecules-Unnamed_124
Caption: were the top three candidates (Fig. 1d, Supplementary Fig. 1b–d, and Supplementary Data 4, **5**)  Supplementary Data 4
Genes (13): NFKB1, YWHAZ, MAPK1, FOXO3, FOXM1, PIK3R1, RB1, CCNB1, AKT1, PIK3CA, MAPK8, CDKN1A, GAPDH

Column: 41467_2018_5639_MOESM7_ESM.xlsx-molecules-Unnamed_125
Caption: were the top three candidates (Fig. 1d, Supplementary Fig. 1b–d, and Supplementary Data 4, **5**)  Supplementary Data 4
Genes (14): AKT1, CHEK1, RAF1, PCNA, ERBB2, YWHAZ, BID, CCND1, MAPK1, CTNNB1, CDKN1A, CDH1, AR, FOXO3

Column: 41467_2018_5639_MOESM7_ESM.xlsx-molecules-Unnamed_126
Caption: were the top three candidates (Fig. 1d, Supplementary Fig. 1b–d, and Supplementary Data 4, **5**)  Supplementary Data 4
Genes (12): MET, CTNNB1, PIK3CA, YBX1, BCL2L11, RB1, AR, MSH6, AKT1, BCL2L1, FOXO3, CCND1

Column: 41467_2018_5639_MOESM7_ESM.xlsx-molecules-Unnamed_127
Caption: were the top three candidates (Fig. 1d, Supplementary Fig. 1b–d, and Supplementary Data 4, **5**)  Supplementary Data 4
Genes (13): BID, AKT1, FOXO3, RB1, BCL2L1, BCL2L11, PCNA, CDH1, CDKN1B, MAPK8, YWHAZ, CHEK1, MSH6

Column: 41467_2018_5639_MOESM7_ESM.xlsx-molecules-Unnamed_128
Caption: were the top three candidates (Fig. 1d, Supplementary Fig. 1b–d, and Supplementary Data 4, **5**)  Supplementary Data 4
Genes (15): AR, BCL2L11, CAV1, BID, CCNB1, CDH1, FOXM1, CDKN1B, EGFR, CTNNB1, PCNA, RAF1, CCND1, MAPK1, CHEK1

Column: 41467_2018_5639_MOESM7_ESM.xlsx-molecules-Unnamed_129
Caption: were the top three candidates (Fig. 1d, Supplementary Fig. 1b–d, and Supplementary Data 4, **5**)  Supplementary Data 4
Genes (12): CCNB1, ERBB2, BCL2L11, CCND1, CTNNB1, PCNA, MSH6, BCL2L1, CDKN1B, FOXM1, EIF4EBP1, FOXO3

Column: 41467_2018_5639_MOESM7_ESM.xlsx-molecules-Unnamed_130
Caption: were the top three candidates (Fig. 1d, Supplementary Fig. 1b–d, and Supplementary Data 4, **5**)  Supplementary Data 4
Genes (12): BID, PECAM1, FOXM1, MSH6, BCL2L11, MAPK1, CCNB1, PCNA, FASN, CTNNB1, AKT1, CHEK1

Column: 41467_2018_5639_MOESM7_ESM.xlsx-molecules-Unnamed_131
Caption: were the top three candidates (Fig. 1d, Supplementary Fig. 1b–d, and Supplementary Data 4, **5**)  Supplementary Data 4
Genes (13): FOXM1, FASN, MAPK8, MSH6, CHEK1, CDKN1A, YWHAZ, SMAD4, RB1, GAPDH, CCND1, CCNB1, FOXO3

Column: 41467_2018_5639_MOESM7_ESM.xlsx-molecules-Unnamed_132
Caption: were the top three candidates (Fig. 1d, Supplementary Fig. 1b–d, and Supplementary Data 4, **5**)  Supplementary Data 4
Genes (11): CDH1, YWHAZ, FASN, PIK3CA, FOXO3, YBX1, AKT1, BCL2L11, MAPK8, MSH6, FOXM1

Column: 41467_2018_5639_MOESM7_ESM.xlsx-molecules-Unnamed_133
Caption: were the top three candidates (Fig. 1d, Supplementary Fig. 1b–d, and Supplementary Data 4, **5**)  Supplementary Data 4
Genes (11): RB1, GAPDH, MAPK1, CDKN1A, AR, PIK3CA, YWHAZ, YWHAB, MET, CDKN1B, PCNA

Column: 41467_2018_5639_MOESM7_ESM.xlsx-molecules-Unnamed_134
Caption: were the top three candidates (Fig. 1d, Supplementary Fig. 1b–d, and Supplementary Data 4, **5**)  Supplementary Data 4
Genes (11): PIK3R1, MSH6, MAPK8, CAV1, ERBB2, MAPK1, FOXM1, CDH1, PECAM1, AR, PIK3CA

Column: 41467_2018_5639_MOESM7_ESM.xlsx-molecules-Unnamed_135
Caption: were the top three candidates (Fig. 1d, Supplementary Fig. 1b–d, and Supplementary Data 4, **5**)  Supplementary Data 4
Genes (15): MSH6, FOXM1, CDKN1A, MAPK1, CHEK1, CDH1, CCND1, BRCA2, CCNB1, PIK3CA, SNAI2, GAPDH, PRKCD, MET, CAV1

Column: 41467_2018_5639_MOESM7_ESM.xlsx-molecules-Unnamed_136
Caption: were the top three candidates (Fig. 1d, Supplementary Fig. 1b–d, and Supplementary Data 4, **5**)  Supplementary Data 4
Genes (11): PCNA, AR, FOXO3, CTNNB1, ERBB2, CCNB1, CDKN1B, FOXM1, ERBB3, RB1, CCND1

Column: 41467_2018_5639_MOESM7_ESM.xlsx-molecules-Unnamed_137
Caption: were the top three candidates (Fig. 1d, Supplementary Fig. 1b–d, and Supplementary Data 4, **5**)  Supplementary Data 4
Genes (8): CTNNB1, MSH6, BCL2L11, MAPK1, PCNA, FASN, CDKN1A, CCND1

Column: 41467_2018_5639_MOESM7_ESM.xlsx-molecules-Unnamed_138
Caption: were the top three candidates (Fig. 1d, Supplementary Fig. 1b–d, and Supplementary Data 4, **5**)  Supplementary Data 4
Genes (8): FASN, RB1, CCND1, CDKN1B, PCNA, FOXO3, CDKN1A, YWHAZ

Column: 41467_2018_5639_MOESM7_ESM.xlsx-molecules-Unnamed_139
Caption: were the top three candidates (Fig. 1d, Supplementary Fig. 1b–d, and Supplementary Data 4, **5**)  Supplementary Data 4
Genes (12): SMAD4, FOXO3, RB1, FASN, GAPDH, YWHAZ, MAPK8, FOXM1, CHEK1, AKT1, PCNA, CTNNB1

Column: 41467_2018_5639_MOESM7_ESM.xlsx-molecules-Unnamed_140
Caption: were the top three candidates (Fig. 1d, Supplementary Fig. 1b–d, and Supplementary Data 4, **5**)  Supplementary Data 4
Genes (12): MET, MAPK1, FASN, PIK3CA, YWHAZ, CAV1, CDKN1B, PCNA, CHEK1, YBX1, RB1, SMAD4

Column: 41467_2018_5639_MOESM7_ESM.xlsx-molecules-Unnamed_141
Caption: were the top three candidates (Fig. 1d, Supplementary Fig. 1b–d, and Supplementary Data 4, **5**)  Supplementary Data 4
Genes (14): AR, RB1, ERBB2, PIK3CA, CHEK1, EGFR, PIK3R1, BCL2L11, CDH1, CDKN1A, GAPDH, CCNB1, YBX1, SMAD4

Column: 41467_2018_5639_MOESM7_ESM.xlsx-molecules-Unnamed_142
Caption: were the top three candidates (Fig. 1d, Supplementary Fig. 1b–d, and Supplementary Data 4, **5**)  Supplementary Data 4
Genes (13): YWHAB, BCL2L1, CCND1, YBX1, MAP2K1, CCNB1, PIK3CA, MSH6, YWHAZ, BCL2L11, CDKN1B, ERBB2, PCNA

Column: 41467_2018_5639_MOESM7_ESM.xlsx-molecules-Unnamed_143
Caption: were the top three candidates (Fig. 1d, Supplementary Fig. 1b–d, and Supplementary Data 4, **5**)  Supplementary Data 4
Genes (12): PECAM1, CDKN1A, CDH1, CHEK1, PIK3CA, CDKN1B, RB1, CAV1, PCNA, MET, GAPDH, CCNB1

Column: 41467_2018_5639_MOESM7_ESM.xlsx-molecules-Unnamed_144
Caption: were the top three candidates (Fig. 1d, Supplementary Fig. 1b–d, and Supplementary Data 4, **5**)  Supplementary Data 4
Genes (9): CTNNB1, BCL2L11, CHEK1, PCNA, MAPK1, MTOR, YWHAZ, ERBB2, SNAI2

Column: 41467_2018_5639_MOESM7_ESM.xlsx-molecules-Unnamed_145
Caption: were the top three candidates (Fig. 1d, Supplementary Fig. 1b–d, and Supplementary Data 4, **5**)  Supplementary Data 4
Genes (11): PCNA, PIK3CA, BID, YWHAZ, CHEK1, FOXO3, RB1, EGFR, AKT1, PIK3R1, FASN

Column: 41467_2018_5639_MOESM7_ESM.xlsx-molecules-Unnamed_146
Caption: were the top three candidates (Fig. 1d, Supplementary Fig. 1b–d, and Supplementary Data 4, **5**)  Supplementary Data 4
Genes (14): CDKN1A, CCND1, YWHAZ, YBX1, FOXM1, MAPK1, FOXO3, MAPK8, AKT1, AR, SMAD4, CCNB1, GAPDH, CHEK1

Column: 41467_2018_5639_MOESM7_ESM.xlsx-molecules-Unnamed_147
Caption: were the top three candidates (Fig. 1d, Supplementary Fig. 1b–d, and Supplementary Data 4, **5**)  Supplementary Data 4
Genes (14): AR, RB1, CHEK1, FOXO3, YBX1, BID, CDH1, BCL2L11, PIK3CA, AKT1, PCNA, ERBB2, CTNNB1, MSH6

Column: 41467_2018_5639_MOESM7_ESM.xlsx-molecules-Unnamed_148
Caption: were the top three candidates (Fig. 1d, Supplementary Fig. 1b–d, and Supplementary Data 4, **5**)  Supplementary Data 4
Genes (10): MTOR, CCNB1, MAPK1, MSH6, BCL2L1, GAPDH, AR, PCNA, BCL2L11, CDKN1A

Column: 41467_2018_5639_MOESM7_ESM.xlsx-molecules-Unnamed_149
Caption: were the top three candidates (Fig. 1d, Supplementary Fig. 1b–d, and Supplementary Data 4, **5**)  Supplementary Data 4
Genes (14): PIK3CA, MAP2K1, MSH6, FOXM1, PCNA, RB1, CAV1, CCNB1, CDH1, CHEK1, CDKN1A, ERBB2, BID, YWHAZ

Column: 41467_2018_5639_MOESM7_ESM.xlsx-molecules-Unnamed_150
Caption: were the top three candidates (Fig. 1d, Supplementary Fig. 1b–d, and Supplementary Data 4, **5**)  Supplementary Data 4
Genes (12): MAPK1, MTOR, PCNA, CCNB1, BCL2L11, FOXM1, CHEK1, AKT1, CCND1, FOXO3, BCL2L1, EGFR

Column: 41467_2018_5639_MOESM7_ESM.xlsx-molecules-Unnamed_151
Caption: were the top three candidates (Fig. 1d, Supplementary Fig. 1b–d, and Supplementary Data 4, **5**)  Supplementary Data 4
Genes (13): AR, ERBB2, MSH6, PIK3CA, YWHAZ, MAPK1, PCNA, RPTOR, BCL2L11, CCNB1, FOXO3, CAV1, FASN

Column: 41467_2018_5639_MOESM7_ESM.xlsx-molecules-Unnamed_152
Caption: were the top three candidates (Fig. 1d, Supplementary Fig. 1b–d, and Supplementary Data 4, **5**)  Supplementary Data 4
Genes (11): BAK1, BCL2L11, YWHAZ, CDKN1A, AR, ERBB2, EGFR, MSH6, FOXO3, CCND1, AKT1

Column: 41467_2018_5639_MOESM7_ESM.xlsx-molecules-Unnamed_153
Caption: were the top three candidates (Fig. 1d, Supplementary Fig. 1b–d, and Supplementary Data 4, **5**)  Supplementary Data 4
Genes (11): CHEK1, FOXM1, BID, CDKN1B, CCNB1, CDKN1A, FOXO3, RB1, AR, GAPDH, MAPK1

Column: 41467_2018_5639_MOESM7_ESM.xlsx-molecules-Unnamed_154
Caption: were the top three candidates (Fig. 1d, Supplementary Fig. 1b–d, and Supplementary Data 4, **5**)  Supplementary Data 4
Genes (11): MAPK1, BCL2L1, PIK3CA, MET, CHEK1, CTNNB1, BID, BCL2L11, CCND1, EGFR, FOXM1

Column: 41467_2018_5639_MOESM7_ESM.xlsx-molecules-Unnamed_155
Caption: were the top three candidates (Fig. 1d, Supplementary Fig. 1b–d, and Supplementary Data 4, **5**)  Supplementary Data 4
Genes (13): FOXM1, MAPK1, FASN, MSH6, CCND1, ERBB2, PCNA, PIK3R1, CAV1, CDKN1A, PIK3CA, EIF4EBP1, AR

Column: 41467_2018_5639_MOESM7_ESM.xlsx-molecules-Unnamed_156
Caption: were the top three candidates (Fig. 1d, Supplementary Fig. 1b–d, and Supplementary Data 4, **5**)  Supplementary Data 4
Genes (13): ERBB3, CCND1, CHEK1, ERBB2, FASN, MSH6, CCNB1, MAPK8, EGFR, PARP1, RB1, FOXM1, AR

Column: 41467_2018_5639_MOESM7_ESM.xlsx-molecules-Unnamed_157
Caption: were the top three candidates (Fig. 1d, Supplementary Fig. 1b–d, and Supplementary Data 4, **5**)  Supplementary Data 4
Genes (13): FASN, YWHAZ, EIF4EBP1, FOXM1, CDKN1B, SMAD4, MSH6, CCND1, MAPK14, MAPK1, EGFR, RB1, CHEK1

Column: 41467_2018_5639_MOESM7_ESM.xlsx-molecules-Unnamed_158
Caption: were the top three candidates (Fig. 1d, Supplementary Fig. 1b–d, and Supplementary Data 4, **5**)  Supplementary Data 4
Genes (14): MSH6, CCND1, AR, YWHAE, NFKB1, YBX1, ERBB2, YWHAB, BID, CTNNB1, FOXO3, CDKN1A, PCNA, PARP1

Column: 41467_2018_5639_MOESM7_ESM.xlsx-molecules-Unnamed_159
Caption: were the top three candidates (Fig. 1d, Supplementary Fig. 1b–d, and Supplementary Data 4, **5**)  Supplementary Data 4
Genes (16): YWHAB, CDKN1A, CDKN1B, PRKCD, FASN, FOXM1, RB1, CHEK1, RPTOR, MSH6, MAP2K1, YWHAE, CCND1, RPS6KA1, CCNB1, YWHAZ

Column: 41467_2018_5639_MOESM7_ESM.xlsx-molecules-Unnamed_160
Caption: were the top three candidates (Fig. 1d, Supplementary Fig. 1b–d, and Supplementary Data 4, **5**)  Supplementary Data 4
Genes (17): PIK3CA, MAPK1, BCL2L11, MAP2K1, PCNA, CAV1, MSH6, EGFR, YWHAB, CDKN1A, CHEK1, CTNNB1, SMAD4, CDH1, CCNB1, EIF4EBP1, YWHAE

Column: 41467_2018_5639_MOESM7_ESM.xlsx-molecules-Unnamed_161
Caption: were the top three candidates (Fig. 1d, Supplementary Fig. 1b–d, and Supplementary Data 4, **5**)  Supplementary Data 4
Genes (14): PCNA, PIK3CA, FASN, CCNB1, FOXM1, RB1, CDKN1B, CTNNB1, YWHAZ, GAPDH, MAPK1, CDKN1A, MAP2K1, YBX1

Column: 41467_2018_5639_MOESM7_ESM.xlsx-molecules-Unnamed_162
Caption: were the top three candidates (Fig. 1d, Supplementary Fig. 1b–d, and Supplementary Data 4, **5**)  Supplementary Data 4
Genes (12): CHEK1, PCNA, EIF4EBP1, CCND1, MET, SMAD4, MAPK1, CTNNB1, CAV1, ERBB2, CDH1, BCL2L11

Column: 41467_2018_5639_MOESM7_ESM.xlsx-molecules-Unnamed_163
Caption: were the top three candidates (Fig. 1d, Supplementary Fig. 1b–d, and Supplementary Data 4, **5**)  Supplementary Data 4
Genes (13): CCND1, CDKN1A, PECAM1, MTOR, CDH1, PCNA, FASN, YWHAZ, ERBB2, BID, PIK3CA, YWHAB, YBX1

Column: 41467_2018_5639_MOESM7_ESM.xlsx-molecules-Unnamed_164
Caption: were the top three candidates (Fig. 1d, Supplementary Fig. 1b–d, and Supplementary Data 4, **5**)  Supplementary Data 4
Genes (15): CCND1, AKT1, SMAD4, YWHAB, PIK3CA, RB1, ERBB2, MET, PIK3R1, CCNB1, MAPK1, RICTOR, YWHAZ, CHEK1, CDKN1B

Column: 41467_2018_5639_MOESM7_ESM.xlsx-molecules-Unnamed_165
Caption: were the top three candidates (Fig. 1d, Supplementary Fig. 1b–d, and Supplementary Data 4, **5**)  Supplementary Data 4
Genes (10): CCNB1, MAP2K1, FOXM1, YBX1, EGFR, BCL2L11, AKT1, CDKN1A, PIK3CA, FOXO3

Column: 41467_2018_5639_MOESM7_ESM.xlsx-molecules-Unnamed_166
Caption: were the top three candidates (Fig. 1d, Supplementary Fig. 1b–d, and Supplementary Data 4, **5**)  Supplementary Data 4
Genes (10): CTNNB1, MSH6, CHEK1, FOXM1, FASN, CDH1, YWHAB, AR, CDKN1A, MAPK1

Column: 41467_2018_5639_MOESM7_ESM.xlsx-molecules-Unnamed_167
Caption: were the top three candidates (Fig. 1d, Supplementary Fig. 1b–d, and Supplementary Data 4, **5**)  Supplementary Data 4
Genes (11): FOXO3, AKT1, PCNA, CCNB1, ERBB2, YWHAZ, MAPK8, RB1, AR, CDKN1B, MAPK1

Column: 41467_2018_5639_MOESM7_ESM.xlsx-molecules-Unnamed_168
Caption: were the top three candidates (Fig. 1d, Supplementary Fig. 1b–d, and Supplementary Data 4, **5**)  Supplementary Data 4
Genes (12): FOXO3, PIK3CA, NFKB1, ERBB2, MAPK8, YWHAZ, EGFR, CAV1, MSH6, BCL2L11, CCND1, BCL2L1

Column: 41467_2018_5639_MOESM7_ESM.xlsx-molecules-Unnamed_169
Caption: were the top three candidates (Fig. 1d, Supplementary Fig. 1b–d, and Supplementary Data 4, **5**)  Supplementary Data 4
Genes (16): CAV1, FOXM1, PRKCD, PIK3CA, MSH6, ERBB2, CDKN1A, PCNA, CHEK1, PDCD4, CCND1, FASN, AR, MAPK14, RPS6KA1, CDH1

Column: 41467_2018_5639_MOESM7_ESM.xlsx-molecules-Unnamed_170
Caption: were the top three candidates (Fig. 1d, Supplementary Fig. 1b–d, and Supplementary Data 4, **5**)  Supplementary Data 4
Genes (13): ERBB2, MAPK8, BCL2L1, PIK3CA, CAV1, CDKN1B, YWHAZ, FOXO3, NFKB1, CDH1, RB1, CHEK1, RAF1

Column: 41467_2018_5639_MOESM7_ESM.xlsx-molecules-Unnamed_171
Caption: were the top three candidates (Fig. 1d, Supplementary Fig. 1b–d, and Supplementary Data 4, **5**)  Supplementary Data 4
Genes (14): CDKN1B, CHEK1, FOXM1, CAV1, EGFR, NFKB1, MAP2K1, FOXO3, RB1, PRKCD, CCNB1, BCL2L11, EIF4EBP1, PIK3CA

Column: 41467_2018_5639_MOESM7_ESM.xlsx-molecules-Unnamed_172
Caption: were the top three candidates (Fig. 1d, Supplementary Fig. 1b–d, and Supplementary Data 4, **5**)  Supplementary Data 4
Genes (13): AR, YWHAZ, FOXM1, EIF4EBP1, FASN, PRKCD, EGFR, MAPK1, CDKN1A, MAPK14, BCL2L11, CCNB1, CCND1

Column: 41467_2018_5639_MOESM7_ESM.xlsx-molecules-Unnamed_173
Caption: were the top three candidates (Fig. 1d, Supplementary Fig. 1b–d, and Supplementary Data 4, **5**)  Supplementary Data 4
Genes (9): CHEK1, PCNA, FOXO3, RB1, BCL2L11, MET, CCND1, AKT1, CDKN1B

Column: 41467_2018_5639_MOESM7_ESM.xlsx-molecules-Unnamed_174
Caption: were the top three candidates (Fig. 1d, Supplementary Fig. 1b–d, and Supplementary Data 4, **5**)  Supplementary Data 4
Genes (12): PARP1, MAP2K1, YWHAZ, PECAM1, CDH1, MSH6, FASN, RB1, MAPK8, PIK3CA, CAV1, CDKN1A

Column: 41467_2018_5639_MOESM7_ESM.xlsx-molecules-Unnamed_175
Caption: were the top three candidates (Fig. 1d, Supplementary Fig. 1b–d, and Supplementary Data 4, **5**)  Supplementary Data 4
Genes (10): MAPK1, FOXM1, YWHAZ, MAPK14, BAD, CCNB1, ERBB2, CAV1, MSH6, CCND1

Column: 41467_2018_5639_MOESM7_ESM.xlsx-molecules-Unnamed_176
Caption: were the top three candidates (Fig. 1d, Supplementary Fig. 1b–d, and Supplementary Data 4, **5**)  Supplementary Data 4
Genes (11): CHEK1, RAF1, ERBB2, BCL2L11, NFKB1, MET, FOXO3, RB1, CCND1, CDKN1B, BAK1

Column: 41467_2018_5639_MOESM7_ESM.xlsx-molecules-Unnamed_177
Caption: were the top three candidates (Fig. 1d, Supplementary Fig. 1b–d, and Supplementary Data 4, **5**)  Supplementary Data 4
Genes (12): NFKB1, PCNA, LCK, BAD, CDKN1B, MSH6, MAP2K1, PIK3CA, CDKN1A, AR, PRKCD, FASN

Column: 41467_2018_5639_MOESM7_ESM.xlsx-molecules-Unnamed_178
Caption: were the top three candidates (Fig. 1d, Supplementary Fig. 1b–d, and Supplementary Data 4, **5**)  Supplementary Data 4
Genes (15): MAPK1, YWHAZ, CCNB1, ERBB2, CHEK1, BCL2L11, MAPK8, PIK3CA, CDH1, MAPK14, FASN, PRKCD, EGFR, CAV1, CTNNB1

Column: 41467_2018_5639_MOESM7_ESM.xlsx-molecules-Unnamed_179
Caption: were the top three candidates (Fig. 1d, Supplementary Fig. 1b–d, and Supplementary Data 4, **5**)  Supplementary Data 4
Genes (11): FOXO3, EIF4EBP1, BCL2L11, FOXM1, MET, PIK3R1, CCNB1, MAPK8, CCND1, CDKN1A, CHEK1

Column: 41467_2018_5639_MOESM7_ESM.xlsx-molecules-Unnamed_180
Caption: were the top three candidates (Fig. 1d, Supplementary Fig. 1b–d, and Supplementary Data 4, **5**)  Supplementary Data 4
Genes (13): MAPK8, BAD, LCK, YWHAZ, AR, PIK3CA, CDKN1A, MSH6, CDKN1B, MAPK1, CCNB1, PCNA, RB1

Column: 41467_2018_5639_MOESM7_ESM.xlsx-molecules-Unnamed_181
Caption: were the top three candidates (Fig. 1d, Supplementary Fig. 1b–d, and Supplementary Data 4, **5**)  Supplementary Data 4
Genes (10): MSH6, BCL2L1, BCL2L11, PECAM1, CDH1, MAPK14, YWHAZ, ERBB2, PIK3CA, AKT1
